Source: Rummagene, which extracts columns of genes from supplementary tables. Genes are given as human symbols even where the study used another organism, and not in the table's order.

Genes (9): COMT, DDC, DRD1, DRD2, DRD5, GRIN2B, OPRK1, OPRM1, TPH2
Column: fneur-09-00109.nxml--Unnamed_0
Caption: with ICDs across all levels of α in the EN analysis (Figure 1; Table **2**)  Characteristics of identified SNPs in elastic net analysisGeneDRD1DRD2OPRM1OPRK1GRIN2BCOMTTPH2DRD5DDC

Paper: PMC5835501
